Gene lists read by software from the paper's tables and supplementary files (Rummagene). Names were converted to human gene symbols, whatever the organism studied; row order is not kept.

Genes (25): GPX1 DIO1 GPX2 SELENOS TXNRD1 GPX4 SELENOF TXNRD2 SELENOH SELENOO GPX6 SELENOP SELENOK MSRB1 TXNRD3 SELENOV DIO3 SELENOM SEPHS2 GPX3 SELENOT SELENOW SELENON DIO2 SELENOI
Column: biomolecules-13-00799.nxml--Unnamed_0
Caption: are distributed in different organs and tissues, and have different substrate specificities and functions (**Table 1**)  The functions of 25 selenoproteins and their health effectsGPX1GPX2GPX3GPX4GPX6TXNRD1TXNRD2TXNRD3DIO1DIO2DIO3MSRB1SEPHS2SELENOFSELENOHSELENOISELENOKSELENOMSELENONSELENOOSELENOPSELENOSSELENOTSELENOVSELENOW

Paper: PMC10216560
